Source: Rummagene, which extracts columns of genes from supplementary tables. Genes are given as human symbols even where the study used another organism, and not in the table's order.

Genes (10): CDH1, FIS1, MFN1, MFN2, NANOG, NRF1, OPA1, SOX2, TFAM, ZEB1
Column: cancers-14-03432.nxml--Gene
Caption: SDHA as an endogenous control. The primers used in this study are listed in **Table 1**  List of human primer sequences used for real-time PCRForwardNRF1NRF2TFAMPGC1αCDH1ZEB1SOX2NANOGOCT3/4ND1 *B2M *DRP1FIS1MFN1MFN2OPA1

Paper: PMC9322438
